Paper: PMC10980761
Source: Rummagene, which extracts columns of genes from supplementary tables. Genes are given as human symbols even where the study used another organism, and not in the table's order.

Column: 41467_2024_47070_MOESM1_ESM.pdf-8-Solvent_2
Genes (7): ANPEP OXT C4B HLA-DMA BTN1A1 HP HCRT
